Paper: PMC10941468
Gene lists read by software from the paper's tables and supplementary files (Rummagene). Names were converted to human gene symbols, whatever the organism studied; row order is not kept.

Column: 13287_2024_3679_MOESM1_ESM.pdf-1-Target
Genes (8): GAPDH, GNAT1, GNAT2, MITF, NT5E, OPN1SW, POU5F1, RCVRN
